Paper: PMC11966435
Source: Rummagene, which extracts columns of genes from supplementary tables. Genes are given as human symbols even where the study used another organism, and not in the table's order.

Column: Table1.xlsx-Sheet1-B_cells
Genes (5): MS4A1, FCER2, CD19, CD79A, HLA-DRA

Column: Table1.xlsx-Sheet1-CD14-_Monocytes
Genes (7): S100A9, S100A12, CXCL8, CD14, CD68, TREM1, S100A8

Column: Table1.xlsx-Sheet1-CD14_Monocytes
Genes (9): S100A9, CD68, CCR1, CCR5, SELL, CD93, LYZ, CD163, CD14

Column: Table1.xlsx-Sheet1-CD16_Monocytes
Genes (8): MS4A4A, TREM2, CXCL16, CD68, NR4A1, CX3CR1, MS4A7, FCGR3A

Column: Table1.xlsx-Sheet1-CD4_cm
Genes (9): S1PR1, CCR6, CD3E, IL7R, CCR4, CD28, TCF7, TNFRSF4, SELL

Column: Table1.xlsx-Sheet1-CD4_NaiveTcells
Genes (7): CD27, CCR7, IL7R, SELL, TCF7, LEF1, CD3E

Column: Table1.xlsx-Sheet1-CD8_T_cells
Genes (6): GZMH, CD8B, CCL5, CD8A, GZMK, KLRG1

Column: Table1.xlsx-Sheet1-DC_cells
Genes (8): FCER1A, ITGAX, CD1C, CD86, CD74, CD80, HLA-DRB1, HLA-DRA

Column: Table1.xlsx-Sheet1-Eritrocytes
Genes (9): HBM, HBA1, ALAS2, HBB, SLC4A1, AHSP, HBA2, HBD, KLF1

Column: Table1.xlsx-Sheet1-NK_cells
Genes (6): KLRD1, PRF1, NKG7, KLRC1, NCAM1, FCGR3A

Column: Table1.xlsx-Sheet1-NK_cells2
Genes (7): XCL2, KLRC1, KLRD1, XCL1, NKG7, NCAM1, PRF1

Column: Table1.xlsx-Sheet1-Plasmacytoid_DC
Genes (5): CXCR3, TLR9, TLR7, PTCRA, BST2

Column: Table1.xlsx-Sheet1-Platelets
Genes (9): ITGA2B, CD9, PF4, GP9, F2R, TUBB1, CD68, CAVIN2, ITGB3

Column: Table1.xlsx-Sheet1-T-Reg
Genes (11): IL2RA, CTLA4, CCR6, CD4, CD27, PDCD1, FOXP3, CCR4, TIGIT, ICOS, CD3E

Column: Table1.xlsx-Sheet1-T_cells_Mem
Genes (6): STAT4, CD84, IFRD1, CD226, ITGAL, RORA
